Paper: PMC6367716 (part 12 of 23)
Gene lists read by software from the paper's tables and supplementary files (Rummagene). Names were converted to human gene symbols, whatever the organism studied; row order is not kept.

Column: NIHMS1516330-supplement-8.xlsx-FvT_-_follicular-Unnamed_0
Caption: anatomic sites, utilizing differential gene expression analysis (Figure 5; Experimental Procedures; Tables S5 and **S6**)
Genes (1196): A2ML1, AADAC, AADACL2, AASDHPPT, ABI3BP, ACAA2, ACAD9, ACADM, ACADVL, ACOT7, ACSBG1, ACSL1, ACSL3, ACTG1, ACTN1, ACTR10, ACTR3, ACTR6, ADAMTS1, ADM, ADRB2, AGR3, AHCTF1, AHDC1, AHNAK, AHNAK2, AIF1L, AIG1, AIMP1, AIMP2, AKAP1, AKR1C2, ALAS1, ALCAM, ALDH1A1, ALDH9A1, ALDOA, ALOX15B, ANAPC11, ANAPC7, ANGPTL2, ANKH, ANO1, ANXA2, AP5M1, APIP, APMAP, APPBP2, APPL1, APPL2, APRT, ARAP2, AREG, ARF4, ARF6, ARFGEF1, ARGLU1, ARHGEF12, ARID1A, ARID5B, ARL4C, ARL4D, ARL5A, ARLN, ARPC1B, ARPC5, ASAH1, ATAD2B, ATF3, ATF4, ATF6, ATF7IP, ATG2A, ATL2, ATM, ATP1B1, ATP5MC3, ATP5ME, ATP5MK, ATP5PD, ATP5PF, ATP6AP2, ATP6V0E1, ATXN7L3B, AVPI1, AZI2, B2M, BAG3, BAG5, BASP1, BBC3, BBLN, BBOX1, BCHE, BCL11B, BCL2A1, BCL6, BCLAF1, BEX3, BHLHE40, BHLHE41, BICDL2, BIRC3, BLVRB, BMP4, BOLA1, BORCS6, BRD2, BRD8, BRI3, BROX, BTF3L4, BTG1, BTG2, C12orf57, C12orf75, C14orf119, C1QTNF12, C1R, C1orf35, C4orf46, C5orf24, C6orf132, CACNB4, CALCOCO2, CALM1, CALM3, CALML5, CANX, CAPG, CAPNS2, CARD16, CASP14, CASZ1, CAV1, CAV2, CAVIN1, CBR1, CBX6, CCDC12, CCDC14, CCDC3, CCDC47, CCDC51, CCDC91, CCL19, CCL27, CCM2, CCN1, CCND2, CCNI, CCSER2, CCT5, CCT7, CCZ1, CD164, CD24, CD2AP, CD36, CD44, CD58, CD9, CDC42, CDC42EP4, CDC50A, CDC50B, CDCA7, CDK2AP2, CDK4, CDKN1A, CDKN2B, CDKN2D, CDV3, CEBPB, CEBPD, CENPA, CENPM, CERS3, CFAP20, CFAP251, CFDP1, CFLAR, CHD9, CHMP4A, CHMP4C, CIART, CIDEA, CITED2, CKAP4, CKMT1A, CKS2, CLCA4, CLCN3, CLDN1, CLDN4, CLDN7, CLIC3, CLIP1, CLMB, CLN8, CLSTN1, CMPK1, CNFN, CNOT12, CNOT2, CNP, COA1, COIL, COL14A1, COL17A1, COL18A1, COMMD1, COMMD10, COMMD6, COMMD7, COPS5, COPS8, COPZ2, COQ10B, COX5B, COX6A1, COX7A2, COX7B, COX7C, COXFA4, CPNE3, CRABP2, CRIP1, CRIP2, CROT, CRYAB, CRYM, CRYZ, CSNK1E, CSRNP1, CST1, CST3, CSTA, CSTPP1, CTNNBIP1, CTSH, CWC22, CWH43, CXCL14, CXCL2, CXCL9, CYB5A, CYP3A5, CYP4B1, CYRIB, CYSLTR1, CYSRT1, DAP, DBI, DCN, DCP1A, DCT, DCUN1D1, DCXR, DDIT4, DDX1, DDX17, DDX3Y, DEDD2, DEFB1, DEGS1, DHRS1, DIAPH1, DIO2, DKK3, DLK1, DLL1, DLX2, DLX5, DMKN, DNAJB14, DNAJB9, DNAJC10, DNAJC4, DNPH1, DOCK7, DONSON, DSG1, DSP, DTWD1, DUOXA1, DUSP1, DUSP10, DUSP4, DUSP5, DVL2, DYNC1I2, DYNLL2, DYNLT1, ECH1, ECHDC1, EDF1, EDN1, EEF1A1, EEF1D, EEF2, EFEMP1, EFHD2, EFNA1, EFNA3, EFNB1, EGLN3, EGR2, EHD1, EHMT1, EIF1AY, EIF2B3, EIF2S2, EIF3B, EIF3G, EIF3J, EIF3L, EIF4A2, EIF4G1, ELL, ELOB, ELOVL4, ELP6, EMC3, EMC7, EML2, EMP2, EMP3, ENDOD1, EPB41, EPHA2, EPHX2, EPOP, EPS8L1, ERF, ERRFI1, ETFA, ETS2, ETV5, EVA1C, EXOC5, EXOSC10, EXOSC8, EZR, FABP5, FABP7, FAF2, FAM110C, FAM162A, FAM3C, FARSA, FBL, FBXO9, FDPS, FGF7, FGFBP1, FGFR3, FJX1, FKBP3, FKBP5, FKBP9, FLG, FLNA, FMO1, FNBP4, FNDC3A, FOSB, FOSL2, FOXO3, FSCN1, FST, FSTL1, FTH1, FTL, FTSJ3, FXYD3, FZD6, G3BP1, GADD45A, GADD45B, GALNT1, GAN, GAPDH, GAPDHS, GAS1, GAS6, GBP6, GCC2, GEM, GFOD1, GGCT, GGH, GHITM, GIGYF2, GJB1, GJB3, GLRX, GLTP, GLUL, GNAI2, GNAL, GNB4, GOLGA7, GPC1, GPR157, GPX1, GPX3, GPX4, GRHL1, GRHL2, GRHPR, GSE1, GSN, GSTA3, GSTA4, GSTP1, GTF2H5, GYPC, H1-10, H2AJ, H2AZ1, H2BC11, H2BC15, H3-3B, HACD3, HADHA, HADHB, HBEGF, HDAC2, HDGF, HEATR1, HECTD1, HELLS, HERC2, HERC6, HERPUD1, HES2, HES6, HEXIM1, HIGD2A, HIKESHI, HK1, HLA-A, HLA-B, HLA-C, HLA-E, HLA-F, HMGA1, HMGB1, HMGCR, HMGCS2, HNRNPA2B1, HNRNPA3, HNRNPC, HNRNPUL1, HNRNPUL2, HOXA5, HPF1, HPGD, HPGDS, HSBP1, HSBP1L1, HSDL2, HSF1, HSP90AB1, HSP90B1, HSPA1B, HSPA2, HSPD1, HSPE1, HTATIP2, ID1, ID2, ID3, ID4, IDH1, IDH2, IDS, IER3, IER5, IFFO2, IFI27, IFI27L2, IFIT2, IFITM3, IFRD1, IFT22, IGF2, IGFBP5, IK, IL18, IL1R2, IL20RB, IL34, IMP4, ING1, ING2, INO80C, INTS13, IP6K2, IPO5, IPO7, IRAG2, IRAK4, IRF1, IRF2BPL, IRS2, IRX2, IRX3, ITGA3, ITGAV, ITGB1BP1, ITGB4, ITM2A, ITM2B, ITPR2, ITPRIP, JAG1, JAGN1, JAK1, JKAMP, JMJD6, JUN, JUNB, KDELR2, KDM2A, KDM6B, KDSR, KIAA1217, KIF1B, KIFAP3, KLF10, KLF11, KLF4, KLF5, KLF6, KLF9, KLHL21, KLK10, KLK11, KLK8, KNOP1, KPNA2, KPNA4, KRCC1, KREMEN1, KRT1, KRT10, KRT13, KRT14, KRT15, KRT17, KRT18, KRT19, KRT23, KRT5, KRT77, KRT80, KRTDAP, LAD1, LAMA3, LAMB3, LAPTM4A, LARP7, LARS1, LBR, LDAF1, LEPROT, LGALS3, LGALS3BP, LGALS7B, LIG1, LIN7C, LMNA, LPAR6, LPCAT3, LRATD1, LRBA, LRIF1, LRPAP1, LSM14A, LSR, LTBP4, LTV1, LUC7L3, LY6D, LY6K, LZTS1, MACO1, MACROD1, MAFG, MAL, MANF, MAOA, MAP1B, MAP1LC3B, MAP2K2, MAP2K3, MAP3K8, MAP7D1, MAPKAP1, MARCHF7, MARCKS, MATN2, MBOAT2, MBTD1, MCC, MCL1, MCTS1, MDH1, MED26, MEIS2, MEST, MFGE8, MGST1, MGST3, MIA3, MICOS13, MIDEAS, MIDN, MIS18BP1, MLANA, MLEC, MLF1, MLF2, MLX, MLXIP, MMAB, MMP28, MOB1A, MORF4L1, MOSPD1, MOXD1, MPC1, MPZL2, MRPL14, MRPL20, MRPL23, MRPL27, MRPL36, MRPL41, MRPL42, MRPL47, MRPL51, MRPS10, MRPS16, MRPS18A, MSH2, MSH3, MSMO1, MT-ATP6, MT-ND1, MT-ND2, MT-ND4, MT1E, MT1M, MT1X, MT2A, MTCH2, MTERF2, MTHFD2L, MTX2, MUC15, MUCL1, MXI1, MYADM, MYC, MYL12A, MYL12B, MYL6, MYLIP, MYO1C, MYO6, MYO9A, MYOF, MZT2B, N4BP2L2, NAA38, NAE1, NARS1, NBL1, NBN, NBPF14, NCAPH2, NCBP2, NCK1, NCKAP5, NDN, NDUFA1, NDUFA12, NDUFB10, NDUFB2, NDUFB3, NDUFB4, NDUFB5, NDUFB7, NDUFS1, NDUFV3, NEDD9, NENF, NEU1, NFIB, NFIX, NFKBIA, NFKBID, NFKBIZ, NINJ1, NIT2, NMT1, NMU, NOP14, NOP2, NOP53, NOP58, NOSIP, NPAT, NR1D1, NR4A1, NR4A2, NSA2, NSL1, NSMCE4A, NT5C3B, NTRK2, NUCLEOLIN, NUDCD2, NUDT2, NUDT9, NUFIP2, NUP93, NUPR1, NUTF2, NXF1, OAT, ODC1, OGFR, OLFM2, OSER1, OSTC, OVOL1, P3H2, PABPC1, PABPN1, PAK1IP1, PAMR1, PAPSS1, PARD3, PCBP1, PCBP2, PCM1, PCMTD1, PCMTD2, PCNT, PCSK2, PDCD4, PDHA1, PDIA3, PDK4, PDLIM1, PER1, PER2, PERP, PEX3, PFDN5, PFN1, PGM2, PGRMC1, PHB1, PHF14, PHF6, PHGDH, PHPT1, PHYHIP, PIGF, PIGP, PIGX, PIK3C2G, PIM2, PIM3, PITPNB, PITX2, PKM, PKNOX1, PLAC9, PLAGL1, PLEC, PLEKHH3, PLIN2, PLK3, PMAIP1, PMEL, PMPCA, PMVK, PNPLA2, PNPT1, PNRC1, PNRC2, POLR1D, POLR2F, POLR2J3, PON2, POSTN, POU2F2, PPA2, PPARA, PPDPF, PPFIBP1, PPIA, PPM1B, PPM1G, PPP1R10, PPP1R13L, PPP1R14B, PPP1R14C, PPP1R2, PPP2R2A, PPP3CA, PRDX1, PRDX2, PRNP, PRP4K, PRR7, PRXL2A, PSEN2, PSMA1, PSMA4, PSMA7, PSMB3, PSMB6, PSMB9, PSMC5, PSMD1, PSMD13, PSME3IP1, PTGER4, PTGR1, PTOV1, PTP4A1, PTPMT1, PTPN13, PWP1, PXMP4, PYDC1, PYGL, PYURF, RAB10, RAB11A, RAB40B, RAC3, RACK1, RAD50, RALB, RALGAPA1, RALGDS, RALGPS2, RANBP6, RASSF6, RB1, RBBP6, RBBP7, RBM6, RDH11, REEP5, REL, RELB, REST, REXO2, RGS2, RHCG, RHEB, RHOBTB3, RIF1, RILPL2, RLIG1, RNASE6, RNASEH2C, RNF138, RNF43, RNPS1, RO60, RPL11, RPL12, RPL13, RPL14, RPL18, RPL18A, RPL19, RPL22, RPL23, RPL24, RPL28, RPL29, RPL3, RPL30, RPL31, RPL32, RPL35A, RPL36, RPL36A, RPL36AL, RPL37, RPL4, RPL5, RPL7A, RPL8, RPL9, RPLP1, RPLP2, RPP38, RPS10, RPS11, RPS12, RPS13, RPS15, RPS16, RPS19, RPS2, RPS20, RPS21, RPS26, RPS28, RPS3A, RPS4X, RPS4Y1, RPS8, RPSA, RRAS, RSRP1, RUNX3, RWDD1, S100A10, S100A11, S100A2, SAFB2, SAR1B, SAT1, SBSN, SC5D, SCAF11, SCAMP1, SCEL, SCFD1, SCP2, SCPEP1, SDC4, SDHC, SEH1L, SELENOS, SEMA3C, SEMA4A, SEPTIN7, SERPINB13, SERPINB2, SERPINB3, SERPINB4, SERPINB7, SERTAD1, SERTAD2, SERTAD3, SET, SF3A2, SFN, SFPQ, SFT2D1, SGCE, SGK1, SH3BGRL, SH3YL1, SHMT1, SHPRH, SIAH1, SIAH2, SIRT2, SKIC3, SKP1, SLC16A1, SLC24A5, SLC25A33, SLC27A3, SLC2A1, SLC38A1, SLC38A5, SLC3A2, SLC6A8, SLC71A1, SMAGP, SMIM15, SMIM30, SMIM5, SMIM7, SMOC2, SMURF2, SNAP23, SNRK, SNRNP35, SNX6, SOCS2, SOCS3, SON, SORBS3, SORD, SORT1, SOSTDC1, SOX15, SOX9, SPCS2, SPI1, SPRR1B, SPSB1, SQLE, SREK1IP1, SRP14, SRP9, SRPRA, SRRM1, SRSF2, SRSF5, SRSF7, SS18, ST3GAL5, STAG2, STAT3, STIP1, STK25, STK3, STMP1, STRAP, STX8, STXBP3, SUB1, SUCNR1, SUDS3, SULT1E1, SULT2B1, SYT8, TAGLN2, TAP1, TAPBP, TARS1, TAX1BP3, TBX3, TCEA3, TCEAL8, TCEAL9, TCF12, TCF4, TCHP, TDG, TECRL, TENT5B, TENT5C, TERF1, TEX9, TFAP2A, TGFB1, TGFBI, TGFBR3, TGIF1, THAP1, THOC2, THOC6, THRAP3, TIA1, TIAM1, TIMM13, TIMP1, TIMP3, TJP1, TLE1, TM7SF2, TM9SF3, TMBIM6, TMED4, TMEM128, TMEM147, TMEM154, TMEM160, TMEM165, TMEM205, TMEM230, TMEM254, TMEM40, TMEM59, TMEM68, TMEM87A, TMEM9B, TMF1, TMPO, TMSB10, TMSB4X, TNC, TNFAIP3, TNFRSF18, TNFSF10, TNRC6A, TNS4, TOB1, TOB2, TOMM7, TPM1, TPPP3, TPT1, TRAPPC2L, TRAPPC6A, TRIB1, TRIM29, TRIM63, TRPM7, TSC22D1, TSC22D3, TSLIG2, TSN, TSPYL2, TTC14, TTC3, TTLL12, TUBA1B, TUBB, TUBB2A, TUFT1, TWF1, TYMP, TYRP1, U2AF1, U2SURP, UAP1, UBB, UBC, UBE2S, UBE3A, UBL3, UBQLN1, UBR5, UBXN1, UBXN4, UBXN6, UGP2, ULK3, UQCR11, UQCRB, UQCRC2, UQCRFS1, UQCRQ, USP33, USP34, UTP3, UTRN, VAMP5, VAPB, VAV3, VCF2, VIM, VPS26A, VPS35, VPS36, VPS4B, WBP2, WDR36, WDR70, WEE1, WFDC2, WNT10A, WWP1, XPA, YARS1, YBX1, YBX3, YIPF6, YTHDC2, YWHAH, ZBED2, ZBTB16, ZBTB7A, ZC3H12A, ZDHHC13, ZFAND5, ZFC3H1, ZFP36, ZFP36L1, ZFP36L2, ZFR, ZFYVE16, ZG16B, ZKSCAN1, ZMAT3, ZMYND11, ZNF138, ZNF281, ZNF296, ZNF33A, ZNF431, ZNF503, ZNF638, ZNF770, ZNF91, ZRANB2

Column: NIHMS1516330-supplement-8.xlsx-FvT_-_channel-Unnamed_0
Caption: anatomic sites, utilizing differential gene expression analysis (Figure 5; Experimental Procedures; Tables S5 and **S6**)
Genes (2217): A2ML1, AAMDC, AASDH, ABCA1, ABCC5, ABCE1, ABCF1, ABCF2, ABHD14B, ABHD2, ABL2, ACBD6, ACIN1, ACP1, ACTL6A, ACTN1, ACTN4, ACTR10, ACTR1B, ACTR3, ACTR6, ACVR2A, ADAM10, ADAM15, ADAMTS1, ADAMTS4, ADAR, ADGRL3, ADIRF, ADM, ADRB2, AEBP2, AGGF1, AHDC1, AHNAK2, AIG1, AIMP1, AK1, AKAP9, AKIRIN2, AKT2, ALCAM, ALDH1A1, ALDH2, ALDH3A1, ALDH3A2, ALDOA, ALDOC, ALG3, ALKBH5, ALKBH7, ALOX15B, AMOTL1, ANAPC11, ANAPC16, ANAPC5, ANGPTL4, ANKH, ANKIB1, ANKRD10, ANKRD28, ANKRD35, ANKRD36C, ANKRD37, ANKRD39, ANKRD50, ANKRD9, ANO1, ANP32A, ANP32B, ANXA1, ANXA3, ANXA4, ANXA8, AOPEP, AP2B1, AP2S1, AP3B1, APC, APCDD1, APH1A, APIP, APOBEC3C, APP, APPBP2, APPL1, APRT, AQP3, AQR, ARB2A, ARC, ARCN1, ARF1, ARF3, ARF6, ARFGEF1, ARFRP1, ARGLU1, ARHGAP10, ARHGAP12, ARHGAP5, ARHGDIB, ARHGEF12, ARHGEF37, ARL16, ARL4C, ARL4D, ARL5B, ARL6IP1, ARL6IP5, ARLN, ARMCX3, ARPC1B, ARPC2, ARPC3, ARPC5, ASAH1, ASCC3, ASH1L, ASH2L, ASPN, ATAD2B, ATAD5, ATF3, ATF4, ATF6, ATF7IP, ATG2A, ATL2, ATM, ATOSB, ATOX1, ATP10D, ATP1A1, ATP1B1, ATP1B3, ATP2B1, ATP5F1C, ATP5F1D, ATP5F1E, ATP5MC1, ATP5MC3, ATP5ME, ATP5MF, ATP5MJ, ATP5MK, ATP5PB, ATP5PD, ATP5PF, ATP5PO, ATP6AP2, ATP6V0E1, ATP6V0E2, ATP6V1F, ATRX, ATXN2, ATXN7, ATXN7L3B, AURKAIP1, AVPI1, B2M, BABAM1, BAD, BAG1, BAG3, BAG5, BAIAP2, BAMBI, BAP1, BASP1, BAZ1A, BAZ1B, BAZ2B, BBC3, BBOX1, BCAM, BCCIP, BCHE, BCL11A, BCL11B, BCL2L11, BCL3, BCL6, BCL7A, BCLAF1, BDH2, BDKRB1, BDP1, BEX3, BEX4, BHLHE40, BICD2, BIRC3, BIRC5, BIRC6, BLOC1S1, BLTP1, BMP2, BMP7, BMS1, BNIPL, BRD2, BRD4, BRI3, BRMS1, BRWD1, BTF3L4, BTG2, BZW1, BZW2, C11orf58, C12orf57, C15orf61, C1D, C1QBP, C21orf91, C4orf46, C5orf24, C6orf132, C6orf62, CACYBP, CADM1, CALCOCO2, CALD1, CALM1, CALM3, CALML5, CAMK1D, CANX, CAPN2, CAPN3, CAPN7, CAPNS2, CARS1, CASP1, CASP3, CASP8AP2, CAV1, CAV2, CAVIN1, CBR1, CBX1, CBX4, CBX5, CBX6, CBY1, CCDC107, CCDC14, CCDC167, CCDC25, CCDC3, CCDC47, CCDC59, CCDC6, CCDC66, CCDC90B, CCDC91, CCL27, CCM2, CCN1, CCND1, CCND3, CCNDBP1, CCNG2, CCNI, CCNL1, CCNL2, CCNT2, CCPG1, CCS, CCSER2, CCT3, CCT4, CCT5, CCT7, CCZ1, CD109, CD151, CD24, CD44, CD46, CD55, CD59, CD63, CD83, CD9, CD99, CDA, CDC20, CDC26, CDC40, CDC42, CDC42BPA, CDC42EP1, CDC42SE1, CDC42SE2, CDC5L, CDC73, CDCA7, CDH1, CDHR1, CDK12, CDK2AP2, CDKN1A, CDKN1B, CDKN2C, CDKN2D, CDV3, CEBPA, CEBPB, CEBPD, CENPH, CEP104, CERS3, CERT1, CES2, CFAP97, CFDP1, CHCHD5, CHCHD6, CHD2, CHD3, CHD9, CHID1, CHMP1B, CHMP2A, CHMP4A, CHMP5, CHORDC1, CHP1, CIAO2B, CIAPIN1, CIART, CILK1, CINP, CIRBP, CISD1, CISD3, CITED2, CKAP4, CKMT1A, CKS1B, CLCA2, CLCA4, CLCN3, CLDN1, CLEC2A, CLIC3, CLIP1, CLK3, CLN8, CLOCK, CLPP, CLPX, CLTB, CMAS, CMC2, CMSS1, CMYA5, CNN2, CNN3, CNOT12, CNOT4, CNTRL, COA1, COA3, COA6, COBLL1, COG4, COL17A1, COL4A5, COL6A2, COMMD2, COMMD4, COMMD7, COMMD8, COMT, COMTD1, COPB1, COPRS, COPS4, COPS6, COPS9, COPZ2, COX11, COX17, COX19, COX5B, COX6A1, COX6C, COX7A2, COX7A2L, COX7B, COX7C, COX8A, COXFA4, COXFA4L2, CPA4, CPEB2, CPNE1, CPNE3, CPQ, CPSF2, CPSF6, CRABP1, CRABP2, CRBN, CRCP, CREB1, CREB5, CRIP1, CRIP2, CRIPT, CRK, CRYAB, CRYZ, CRYZL1, CSAD, CSNK1A1, CSNK1E, CSNK1G3, CSNK2A1, CSRNP1, CSTA, CTDNEP1, CTDSP1, CTDSPL, CTNNA1, CTNNBL1, CTSB, CTSC, CTSD, CTTNBP2NL, CUEDC2, CUL4A, CUL5, CWC15, CWC27, CWF19L2, CXADR, CXCL2, CXCL3, CXXC1, CYB5A, CYB5R1, CYB5R3, CYBA, CYBRD1, CYCS, CYP27A1, CYP3A5, CYSLTR1, CYSTM1, CYTH1, DAAM1, DAD1, DAPL1, DAZAP1, DBI, DBNL, DBP, DCN, DCP2, DCT, DCXR, DDAH2, DDB1, DDIT3, DDIT4, DDRGK1, DDX1, DDX10, DDX17, DDX18, DDX24, DDX27, DDX3X, DDX3Y, DDX46, DDX50, DEDD2, DEFB1, DEGS1, DENND2C, DERA, DERL2, DESI1, DESI2, DEXI, DGCR2, DGKA, DHCR24, DHRS3, DHRS4L2, DHRS7, DHX36, DHX9, DICER1, DLG1, DLL1, DLX2, DLX3, DMKN, DNAJA4, DNAJB1, DNAJB9, DNAJC10, DNAJC15, DNAJC4, DNM1L, DNMT1, DNPEP, DNPH1, DOCK1, DOCK7, DONSON, DPM1, DPM2, DPY30, DPYSL2, DRAP1, DSC1, DSC3, DSG1, DSG3, DSP, DSTN, DTWD1, DUOXA1, DUSP1, DUSP11, DUSP14, DUSP4, DUSP5, DUSP7, DUT, DVL2, DYNC1I2, DYNC1LI2, DYNLL1, DYNLT1, E2F4, EBP, ECH1, ECHDC1, ECHDC2, ECRG4, EDN1, EDN3, EDNRB, EEA1, EEF1A1, EEF1B2, EEF1D, EEF1E1, EEF2, EEIG1, EFEMP1, EFHD2, EFNA1, EFNA3, EFNB1, EGLN3, EGR1, EGR3, EHBP1, EHD1, EHD4, EHF, EHMT1, EID1, EIF1, EIF1AX, EIF1AY, EIF2AK1, EIF2AK2, EIF2AK4, EIF2B3, EIF2S3, EIF3A, EIF3B, EIF3D, EIF3E, EIF3F, EIF3G, EIF3H, EIF3I, EIF3J, EIF3K, EIF3L, EIF4G3, EIF5B, ELF3, ELL, ELL2, ELOA, ELOB, ELOC, ELOVL4, ELOVL5, ELP5, ELP6, EMC2, EML2, EMP2, ENAH, ENDOD1, ENO1, ENSA, EPC1, EPCAM, EPHA2, EPHB3, EPHB6, EPHX2, EPM2AIP1, EPN2, EPOP, EPRS1, ERBIN, ERC1, ERF, ERGIC2, ERGIC3, ERP44, ERRFI1, ESCO1, ESRRA, ESYT1, ETFB, ETFDH, ETS2, ETV3, EVA1C, EXOC5, EXOC6B, EXOC7, EXOSC3, EXOSC7, EXOSC8, EZR, FAABTP, FABP5, FABP7, FAM107B, FAM110C, FAM114A1, FAM120AOS, FAM174A, FAM3C, FAM89A, FARP1, FAS, FASTKD2, FAT1, FBL, FBXO2, FBXO21, FBXO33, FBXO48, FBXO9, FCGBP, FCGRT, FDPS, FGF7, FGFBP1, FGFR1, FHL2, FILIP1L, FJX1, FKBP11, FKBP2, FKBP4, FKBP5, FKBP9, FLII, FLNA, FLNB, FMO1, FNBP1L, FNBP4, FNDC3A, FOS, FOSB, FOSL1, FOSL2, FOXC1, FOXN3, FOXP1, FRA10AC1, FRAT2, FRMD4A, FRMD4B, FRMD6, FRYL, FSCN1, FST, FSTL1, FTH1, FTL, FUBP1, FXYD3, FXYD5, FXYD6, FYN, FYTTD1, FZD6, G0S2, G2E3, GADD45A, GADD45B, GADD45G, GADD45GIP1, GALNT1, GALNT3, GAMT, GAPDH, GAS1, GAS2L1, GATAD2A, GCFC2, GCLC, GCSH, GDPD2, GEM, GFOD1, GGPS1, GIGYF2, GINS2, GIPC1, GJA1, GJB1, GJB3, GLA, GLO1, GLOD4, GLRX3, GLTP, GMCL1, GMPR2, GNA11, GNAI2, GNAS, GNB1, GNB2, GNB4, GNL1, GNL2, GNPTAB, GOSR1, GPATCH2L, GPATCH8, GPBP1, GPC1, GPR155, GPRC5A, GPRC5C, GPX1, GPX2, GPX4, GRB2, GRB7, GRHL1, GSDMC, GSDMD, GSS, GSTA3, GSTA4, GSTO1, GSTP1, GTF2A2, GTF2I, GTF3C1, GTF3C6, H1-0, H1-1, H1-10, H2AX, H2BC11, H3-3A, H3-3B, H4C3, HACD3, HADHA, HAPSTR1, HBEGF, HCAR3, HDAC1, HDAC2, HDGF, HDIP1, HDLBP, HEATR1, HECTD1, HELZ, HERC2, HERPUD1, HES4, HEXIM1, HIF1A, HIKESHI, HK1, HLA-A, HLA-B, HLA-C, HLA-DQB2, HLA-E, HLTF, HM13, HMGB1, HMGCS2, HMGN1, HMGN2, HMGN3, HMGN5, HMGXB4, HNMT, HNRNPA2B1, HNRNPA3, HNRNPC, HNRNPH1, HNRNPH3, HNRNPK, HNRNPM, HNRNPR, HNRNPU, HOPX, HOXA5, HOXC13, HP1BP3, HPGD, HPRT1, HRAS, HSBP1, HSBP1L1, HSD17B10, HSD17B2, HSDL2, HSF2, HSP90AA1, HSP90AB1, HSP90B1, HSPA1A, HSPA2, HSPA4, HSPA5, HSPA6, HSPA9, HSPB1, HSPD1, HSPE1, HSPH1, HTATSF1, HTRA1, IARS2, IBTK, ICE1, ICE2, ID1, ID2, ID3, ID4, IER2, IER3, IER5, IER5L, IFFO2, IFI16, IFI27L1, IFITM2, IFITM3, IFNAR1, IFNGR1, IFNGR2, IFRD1, IFRD2, IFT25, IGBP1, IGF2, IGFBP2, IGFBP4, IGFBP5, IK, IL13RA1, IL18, IL1R2, IL20, IL20RB, IL6ST, ILF2, ILF3, ILK, ILKAP, IMMT, IMPACT, IMPDH2, ING1, ING2, ING4, INHBA, INKA1, INO80D, INSIG1, INTS10, INTS6, IP6K2, IPPK, IRAG2, IRF1, IRF2BPL, IRS2, IRX2, IRX3, IRX4, ISG20, ISOC2, ITGA2, ITGA6, ITGB1BP1, ITGB3BP, ITGB4, ITM2A, ITM2B, ITM2C, ITPA, ITPR2, ITPRIP, IVNS1ABP, JAGN1, JMJD1C, JTB, JUN, JUNB, KAT6A, KCNK7, KCTD20, KCTD5, KDELR2, KDM5B, KDM6B, KHDRBS1, KIDINS220, KLC3, KLF10, KLF3, KLF4, KLF5, KLF6, KLF9, KLHDC8B, KLHL21, KLK1, KLK11, KLK8, KNOP1, KREMEN1, KRR1, KRT1, KRT10, KRT13, KRT14, KRT15, KRT16, KRT17, KRT18, KRT19, KRT2, KRT5, KRT6B, KRT77, KRT80, KRTDAP, KTN1, LACTB, LAD1, LAMA5, LAMB3, LAMP1, LAMTOR1, LAMTOR2, LAMTOR4, LAPTM4A, LARP7, LARS1, LASP1, LBH, LDHA, LDHB, LDLR, LEO1, LEPROT, LFNG, LGALS1, LGALS3, LGALS3BP, LGALS7, LGALS7B, LIMCH1, LIN7C, LMNA, LMO1, LMO7, LONRF1, LPAR6, LPCAT2, LPGAT1, LRATD2, LRBA, LRIF1, LRIG3, LRPPRC, LRRC1, LRRC8A, LRRFIP1, LRRFIP2, LSM3, LSM4, LSM6, LSP1, LSR, LTB4R2, LTBP4, LTN1, LURAP1L, LY6D, LY6E, LYAR, LYPD3, LYPD6B, LYSET, MAB21L4, MACROD1, MACROH2A1, MAFB, MAFF, MAFG, MAGED2, MAGOH, MAGOHB, MAGT1, MANF, MAP1B, MAP1LC3B, MAP2K2, MAP2K3, MAP3K13, MAP3K8, MAP4, MAP7D1, MAPKAP1, MAPKAPK2, MAPKAPK3, MARCHF6, MARCHF7, MARCKS, MARCKSL1, MASTL, MATN2, MAZ, MBOAT2, MBTPS1, MCL1, MCRIP1, MCTS1, MCUB, MDH1, MDN1, MEA1, MED17, MED26, MEF2C, MEIS2, MEPCE, MESD, MEST, METTL16, METTL5, MFAP1, MFSD2A, MGAT1, MGLL, MGME1, MGP, MGST1, MGST2, MIB2, MICA, MICOS13, MID1IP1, MIDEAS, MIDN, MIF, MINDY2, MIPEP, MITD1, MKKS, MKLN1, MKNK2, MLANA, MLEC, MLF2, MLLT10, MLPH, MMAB, MMP14, MMP28, MMP7, MOK, MORC4, MORF4L1, MORF4L2, MPHOSPH6, MPHOSPH8, MPZL1, MPZL2, MRE11, MRPL1, MRPL10, MRPL11, MRPL13, MRPL14, MRPL15, MRPL19, MRPL20, MRPL21, MRPL22, MRPL23, MRPL24, MRPL27, MRPL28, MRPL33, MRPL36, MRPL42, MRPL43, MRPL47, MRPL51, MRPL52, MRPL54, MRPS10, MRPS15, MRPS16, MRPS23, MRPS31, MRPS7, MRPS9, MSH2, MSH3, MSMO1, MT-ATP6, MT-ND1, MT-ND2, MT-ND3, MT-ND4, MT-ND4L, MT-ND5, MT-ND6, MT1E, MT1G, MT1M, MT1X, MT2A, MTCH1, MTDH, MTERF2, MTERF4, MTLN, MTRES1, MTSS1, MTURN, MTX2, MUC15, MXRA5, MYADM, MYC, MYCBP2, MYH14, MYL12A, MYL12B, MYL6, MYLIP, MYLK, MYO1B, MYO1D, MYO6, MYO9A, MYOF, MZT2B, N4BP2L1, N4BP2L2, NAA38, NABP2, NACA, NAE1, NAGK, NAP1L4, NAPG, NARS1, NAXE, NBAS, NBDY, NBEAL1, NBL1, NBN, NCK1, NCKAP5, NDE1, NDFIP2, NDN, NDRG1, NDUFA1, NDUFA11, NDUFA3, NDUFA6, NDUFA8, NDUFAB1, NDUFAF2, NDUFAF3, NDUFB1, NDUFB10, NDUFB11, NDUFB2, NDUFB3, NDUFB4, NDUFB6, NDUFB7, NDUFB8, NDUFC1, NDUFC2, NDUFS1, NDUFS5, NDUFS6, NDUFV3, NECTIN2, NEDD4L, NEDD9, NEK8, NELFCD, NELFE, NEMF, NEO1, NEU1, NF1, NFATC3, NFIA, NFIC, NFIX, NFKB2, NFKBIA, NFKBIE, NFKBIZ, NHP2, NHSL3, NIBAN2, NINJ1, NIP7, NKTR, NME3, NMI, NMRAL1, NOL8, NOP10, NOP14, NOP53, NOP58, NPC2, NPIPB5, NQO2, NR1D1, NR1D2, NR4A1, NR4A2, NRBP1, NRDC, NRP2, NSA2, NSD1, NSD3, NSG1, NSMCE4A, NTPCR, NUCB2, NUCKS1, NUCLEOLIN, NUDCD2, NUDT14, NUDT16L1, NUDT2, NUDT4, NUDT5, NUFIP2, NUMA1, NUMB, NUP107, NUP35, NUTF2, NXF1, OCIAD2, ODC1, OS9, OSBPL8, OSGEP, OSTC, OTUD1, OVOL1, OXA1L, P3H2, PABPC1, PABPN1, PAFAH1B1, PAFAH1B3, PAIP2, PAK1IP1, PALS1, PAMR1, PAPOLA, PARD3, PARD6G, PARP1, PARP14, PATJ, PAX3, PAXBP1, PBDC1, PBX1, PCBP2, PCDH7, PCID2, PCM1, PCMTD1, PCNT, PDCD11, PDCD4, PDCD5, PDCD6, PDE4DIP, PDHA1, PDHB, PDIA3, PDIA6, PDLIM2, PDS5A, PDXK, PDZD11, PEBP1, PEG10, PELI1, PER1, PER2, PERP, PET100, PEX2, PFDN5, PFN1, PFN2, PGAP1, PGF, PGP, PGRMC1, PGRMC2, PHACTR1, PHAX, PHB1, PHB2, PHF13, PHF14, PHF6, PHGDH, PHIP, PHLDA1, PHLDA3, PIBF1, PIGP, PIK3C2G, PIK3C3, PIK3CB, PIM1, PIM2, PIM3, PINX1, PITPNB, PITX2, PKM, PLA2G12A, PLAAT4, PLAC9, PLAU, PLAUR, PLBD1, PLD3, PLEC, PLEKHA1, PLEKHB2, PLEKHF1, PLEKHH3, PLIN2, PLK3, PLOD3, PLP1, PLPBP, PLRG1, PLS3, PLTP, PLXDC2, PMAIP1, PMEL, PMEPA1, PMF1, PNISR, PNKP, PNPLA2, PNRC1, POGLUT1, POLD2, POLK, POLR1D, POLR2B, POLR2G, POLR2J3, POLR2K, POLR2L, POMP, PON2, POP4, POSTN, PPA1, PPA2, PPCS, PPFIA1, PPFIBP1, PPIA, PPIC, PPID, PPIG, PPIH, PPME1, PPP1CA, PPP1R10, PPP1R12A, PPP1R12B, PPP1R13L, PPP1R14B, PPP1R14C, PPP1R15A, PPP1R18, PPP1R7, PPP4C, PPP4R3B, PPTC7, PRADC1, PRDX1, PRDX2, PRKDC, PRKX, PRNP, PRP4K, PRPF39, PRPF6, PRR14L, PRR7, PRRC2A, PRRC2B, PRRC2C, PRSS3, PRSS8, PRXL2C, PSAP, PSAT1, PSMA1, PSMA3, PSMA4, PSMA5, PSMA7, PSMB1, PSMB2, PSMB3, PSMB5, PSMB6, PSMB7, PSMB9, PSMC1, PSMC3, PSMC4, PSMD1, PSMD13, PSMD2, PSMD4, PSMD6, PSMD7, PSMD8, PSME1, PSPC1, PTAR1, PTBP1, PTDSS1, PTGES3, PTK2, PTMA, PTMS, PTN, PTOV1, PTP4A1, PTP4A2, PTPN13, PTPRZ1, PTTG1IP, PUF60, PUM3, PWP1, PYCARD, PYGB, PYURF, QPCT, QSER1, RAB11A, RAB14, RAB21, RAB25, RAB2A, RAB30, RAB5IF, RABAC1, RABGAP1, RAC1, RAC3, RACK1, RAD23A, RAD50, RALB, RALGAPA1, RALGDS, RALGPS2, RAN, RANBP1, RANBP6, RAP1B, RAP2B, RAPGEF5, RARG, RARS1, RARS2, RASSF7, RBBP6, RBBP7, RBIS, RBM15B, RBM23, RBM28, RBM3, RBM39, RBM5, RBM6, RBP1, RBX1, RCCD1, RCOR1, RDH14, RDX, REEP5, REL, RER1, RERE, RESF1, REST, RETREG1, RETREG2, RETSAT, REXO2, RFC1, RGS14, RGS16, RGS2, RHOB, RHOBTB3, RHOT1, RIF1, RIGI, RIN1, RIN2, RIOK2, RIPK4, RNASEH2A, RNASEH2C, RNASEK, RNASET2, RNF126, RNF149, RNF152, RNF187, RNF20, RNF216, RNF43, RNF7, RNF8, RNH1, RNMT, ROBO1, ROCK1, RORA, RPA2, RPA3, RPF2, RPL10, RPL10A, RPL11, RPL12, RPL13, RPL13A, RPL14, RPL15, RPL17, RPL18, RPL18A, RPL19, RPL21, RPL22, RPL23A, RPL24, RPL26, RPL26L1, RPL27A, RPL28, RPL29, RPL3, RPL30, RPL31, RPL32, RPL34, RPL35, RPL36A, RPL36AL, RPL37, RPL4, RPL5, RPL6, RPL7, RPL7A, RPL7L1, RPL8, RPL9, RPLP0, RPLP1, RPLP2, RPP25L, RPP38, RPS10, RPS12, RPS13, RPS14, RPS15A, RPS16, RPS17, RPS18, RPS19, RPS2, RPS20, RPS21, RPS23, RPS25, RPS26, RPS27, RPS28, RPS3, RPS3A, RPS4X, RPS4Y1, RPS5, RPS6, RPS8, RPS9, RPSA, RRAD, RRAGC, RRAGD, RRP7A, RSBN1, RSF1, RSRC1, RSRP1, RTF2, RTL8A, RUFY1, RUFY3, RUNX1, S100A10, S100A11, S100A16, S100A2, S100A6, S100A8, S100A9, SACK1A, SACK1B, SACK1H, SAR1B, SAT1, SAV1, SBSN, SC5D, SCAF11, SCAMP1, SCAND1, SCAPER, SCARB2, SCEL, SCFD1, SCML1, SCOC, SCPEP1, SCUBE2, SDAD1, SDC2, SDC4, SDCBP, SDHA, SEC61B, SEC62, SEC63, SEL1L, SELENOM, SELENOP, SELENOT, SEMA3C, SEMA4A, SENP6, SEPTIN10, SEPTIN7, SEPTIN9, SERBP1, SERF2, SERINC2, SERINC5, SERPINA12, SERPINB3, SERPINB5, SERPINB7, SERPINH1, SERTAD1, SERTAD3, SESN3, SET, SETDB2, SF3A2, SF3B1, SF3B5, SF3B6, SFN, SFRP1, SGCE, SGK1, SGMS2, SH3D19, SH3GLB1, SH3KBP1, SH3YL1, SHOC2, SHPRH, SIAH1, SIAH2, SIKE1, SIRT7, SKA2, SKI, SKIC3, SKIC8, SKP1, SLC10A3, SLC1A3, SLC1A5, SLC20A1, SLC24A5, SLC25A11, SLC25A25, SLC25A33, SLC25A5, SLC27A3, SLC2A1, SLC38A2, SLC39A10, SLC3A2, SLC4A7, SLC66A3, SLC7A1, SLCO3A1, SLF2, SLPI, SLTM, SMAD1, SMAD5, SMARCA1, SMARCA5, SMARCAD1, SMARCC2, SMC1A, SMC2, SMC3, SMC4, SMCHD1, SMDT1, SMIM15, SMIM30, SMIM7, SMOC2, SMPDL3A, SMUG1, SNAI1, SNAI2, SNAPC1, SNCA, SND1, SNRNP200, SNRNP35, SNRPA1, SNRPD1, SNRPD3, SNRPE, SNRPG, SNW1, SNX1, SNX12, SNX6, SOCS3, SOD2, SOD3, SON, SORBS3, SORD, SOS1, SOSTDC1, SOWAHC, SOX15, SOX4, SOX9, SPAG9, SPARC, SPART, SPCS2, SPINT1, SPNS1, SPRR1B, SPRY1, SPTAN1, SPTBN1, SPTSSA, SQLE, SQSTM1, SRA1, SRD5A1, SREK1, SREK1IP1, SRFBP1, SRGAP3, SRP14, SRP54, SRP72, SRP9, SRPRA, SRPX, SRRM2, SRSF10, SRSF2, SRSF3, SRSF4, SRSF5, SRSF7, SSB, SSH2, SSR2, SSR4, SSX2IP, ST3GAL4, ST3GAL5, STAP2, STAT3, STAT6, STIM2, STIP1, STK17A, STK24, STMP1, STX11, STX6, SUB1, SUCLG1, SUGT1, SULT1E1, SUMO1, SUMO2, SUPT16H, SUPT20H, SVIP, SYNCRIP, SYNE2, SYPL1, SYT8, SYTL1, TACSTD2, TAF11, TAF15, TAF1B, TAF1D, TAF4B, TAF7, TAF9, TAGLN, TAGLN2, TALDO1, TAOK3, TAP1, TASOR, TASOR2, TBC1D4, TBC1D5, TBX3, TCEAL4, TCEAL8, TCEAL9, TCF25, TCF4, TCHP, TCTN3, TDG, TDRD3, TECR, TENT5A, TENT5B, TENT5C, TERF1, TES, TET2, TEX30, TEX9, TFAM, TFAP2A, TFAP2B, TGFBI, TGIF1, TGOLN2, TGS1, THBS2, THOC1, THOC2, THOC3, THOC6, THOC7, THRA, THRAP3, THSD4, THUMPD1, THUMPD2, TIA1, TIAM1, TIMM10, TIMM10B, TIMM13, TIMM44, TIMM8B, TIPARP, TJP1, TLE1, TLE3, TM9SF3, TMA7, TMBIM4, TMBIM6, TMCO1, TMEM106B, TMEM126A, TMEM128, TMEM134, TMEM141, TMEM147, TMEM160, TMEM167A, TMEM205, TMEM223, TMEM230, TMEM237, TMEM256, TMEM259, TMEM263, TMEM40, TMEM50A, TMEM59, TMEM87A, TMEM91, TMEM98, TMOD3, TMPO, TMSB10, TMSB4X, TMTC3, TMX4, TNC, TNFAIP1, TNFAIP3, TNFRSF18, TNFSF10, TNKS2, TNNT1, TNNT3, TNS4, TOB1, TOB2, TOMM20, TOMM7, TOP1, TOP2A, TOR1AIP2, TP63, TPD52, TPD52L1, TPGS1, TPGS2, TPM1, TPM3, TPPP3, TPR, TPRKB, TPT1, TRA2A, TRA2B, TRAF4, TRAF7, TRAPPC1, TRIB1, TRIM2, TRIM27, TRIM29, TRIM44, TRIM47, TRIM7, TRIP10, TRIP11, TRIR, TRMT10C, TRMT112, TRMT13, TRMT6, TRPM1, TRPM4, TRPM7, TSC22D1, TSC22D3, TSHZ2, TSLIG2, TSPAN3, TSPO, TSPYL2, TSTD1, TTC1, TTC14, TTC17, TTC19, TTC3, TTC9C, TTF1, TTF2, TTK, TUBA1A, TUBA4A, TUBB2A, TUBB4B, TUBGCP2, TUSC3, TUT4, TUT7, TXLNA, TXNDC9, TXNIP, TYMP, TYRP1, U2AF1, U2SURP, UACA, UAP1, UBA1, UBA52, UBAP1, UBB, UBC, UBE2E2, UBE2G2, UBE2I, UBE2L3, UBE2S, UBE2Z, UBE3A, UBE4A, UBL3, UBR2, UBTD1, UBTF, UBXN1, UBXN4, UBXN6, UFM1, UGCG, UGDH, UMPS, UNG, UPP1, UQCC2, UQCR10, UQCR11, UQCRFS1, UQCRQ, USF2, USP14, USP33, USP47, USP48, UTP14A, UTP3, UTP6, UTRN, UVRAG, VAMP8, VAPA, VASP, VBP1, VCF1, VCPKMT, VDAC2, VDAC3, VDR, VEPH1, VIM, VKORC1, VPS13A, VPS13C, VPS25, VPS26B, VPS28, VPS29, VPS35, VPS36, VPS51, VSIR, VSNL1, WASF2, WASHC3, WBP2, WDR12, WDR3, WDR36, WDR73, WEE1, WNK1, WNT16, WNT7B, WRN, WSB1, WWTR1, XBP1, XRCC5, XRN1, XRN2, YBX1, YES1, YIF1A, YIPF4, YLPM1, YPEL3, YTHDC1, YTHDC2, YWHAB, YWHAE, YWHAG, YWHAH, YWHAQ, ZBED1, ZBED2, ZBTB16, ZBTB38, ZBTB43, ZBTB44, ZBTB7A, ZBTB7B, ZC3H11A, ZC3H12A, ZC3H13, ZC3H7A, ZC3H8, ZDHHC13, ZFAND5, ZFP36, ZFP36L1, ZFP36L2, ZFP91, ZFTRAF1, ZG16B, ZKSCAN1, ZMAT2, ZMYM2, ZNF106, ZNF143, ZNF217, ZNF273, ZNF280D, ZNF296, ZNF33A, ZNF385A, ZNF431, ZNF503, ZNF518A, ZNF57, ZNF574, ZNF638, ZNF644, ZNF703, ZNF721, ZNF770, ZNF91, ZNHIT6, ZRANB2, ZWINT, ZZZ3
